Paper: PMC7445288 (part 1 of 3)
Source: Rummagene, which extracts columns of genes from supplementary tables. Genes are given as human symbols even where the study used another organism, and not in the table's order.

Column: 41467_2020_17880_MOESM7_ESM.xlsx-Cholecystitis_Mutations-Unnamed_4
Caption: mutations with a median of 1 (range 0–90) for cholecystitis and a median of 0.**5**  Supplementary Data 5
Genes (747): ABCA4, ABCA7, ABCC8, ABCD4, ABLIM1, ABO, ACADL, ACAN, ACBD6, ACSM6, ACTL9, ACTN3, ACVR1B, ADAMTS10, ADAMTS12, ADAMTSL1, ADAMTSL3, ADAT2, ADGRB1, ADGRF3, ADGRG4, ADPGK, AFAP1L1, AGAP1, AHNAK, AHNAK2, AHSG, AIM2, AKAP12, AKAP13, AKR1C1, AKR1C4, ALG10, ALPI, ALPK3, AMDHD1, AMIGO3, AMY2B, ANKRD24, ANKRD50, ANXA13, APOB, ARAP2, ARHGAP10, ARHGAP19, ARHGAP29, ARHGAP42, ARHGEF15, ARHGEF19, ASCC2, ASCL3, ASH1L, ASNS, ASPM, ATF7, ATP8B4, AXDND1, B4GALT6, BAZ2B, BIRC7, BIVM-ERCC5, BLTP3A, BPIFB2, BRAP, BRD10, BRD8, BRD9, BRF2, BTBD16, BTN2A1, BTN3A2, BZW2, C2CD3, C2CD5, C5, C6orf132, C9orf43, CACNA1H, CACNA2D1, CACNA2D3, CALHM3, CALHM6, CAPN7, CARMIL3, CASP8AP2, CASQ2, CATSPERT, CBX6, CCDC122, CCDC127, CCDC14, CCDC146, CCDC15, CCDC171, CCDC88B, CCNB1, CCP110, CD1E, CD24, CD276, CDC16, CDC25A, CDH2, CDH20, CDH23, CDH9, CDHR2, CDK5RAP2, CDKAL1, CEACAM20, CEACAM7, CECR2, CELSR3, CEMIP2, CEP104, CEP250, CEP290, CEP78, CFAP263, CFAP57, CFAP58, CFAP74, CFAP99, CHAC2, CHD1, CHD7, CHDH, CHN2, CHRNA2, CHURC1-FNTB, CILP, CITED4, CKAP2, CKAP2L, CLASP2, CLN6, CLTA, CNST, CNTN6, CNTNAP3B, CNTRL, COBL, COG8, COL18A1, COL20A1, COL28A1, COL5A1, COL5A3, COL6A5, COQ8A, COX11, CPLANE1, CPNE7, CREBBP, CSAG1, CSPG5, CTAGE1, CTAGE8, CTNND2, CTSW, CUL3, CYBRD1, CYC1, CYP3A7-CYP3A51P, DALRD3, DAO, DAPK1, DARS1, DBF4B, DCAF4L2, DCD, DCST2, DDHD1, DDX51, DENND5A, DET1, DGKB, DHCR7, DHDDS, DHX38, DIP2C, DISP1, DMBT1, DNAAF11, DNAH12, DNAH14, DNAH17, DNAH3, DNAH7, DNAH8, DNAH9, DNASE1L2, DNASE2, DPH5, DPP6, DPP8, DPYD, DSCAM, DSPP, DTX3L, DUS4L, DVL1, DYNC1H1, DYNC2H1, DYNC2I1, DYNC2I2, DZANK1, EBLN1, ECHDC1, ECI1, ECT2L, EDEM3, EFHB, EFNA2, EID2, EIF2AK1, EIF2AK2, EIF3D, ENPP7, EPHX3, EPPK1, ERBB2, ESAM, EXOC6B, EXOC8, EXOSC10, F12, FAM111B, FAM170A, FAM184A, FAM9B, FAM9C, FANCG, FARP1, FASTKD5, FAT1, FAT2, FBLN7, FBXL13, FBXL18, FBXO30, FBXO38, FBXO7, FBXW10, FCGBP, FER1L6, FGD5, FIBCD1, FILIP1L, FJX1, FKBP4, FLNA, FLNB, FLT1, FN1, FN3KRP, FPR1, FREM1, FREM2, FRY, FRYL, G3BP1, GAB3, GABRQ, GABRR1, GABRR3, GAD2, GARNL3, GATA2, GCGR, GDAP1, GEM, GFRAL, GHRH, GMPR, GNAL, GOLGB1, GPATCH1, GPBAR1, GPR146, GPR37L1, GPRIN1, GPRIN2, GPRIN3, GRIN3A, GSTA2, GTF2F1, H1-3, H4C1, HCN1, HELQ, HMCN2, HMMR, HOXB3, HOXB7, HOXC13, HPS1, HPS5, HPSE, HRNR, HS3ST3B1, HSF2BP, HSP90AA1, HSPG2, HTR2A, HTT, HYPK, ICAM5, IFIH1, IFIT5, IFNA4, IGSF10, IL33R, IMPACT, INO80B, IQCF3, ITFG1, ITGA1, ITGA10, ITGA7, ITGAE, ITIH6, IZUMO4, JAK2, JAKMIP3, JMJD1C, KCNA10, KCNJ18, KCNS2, KCNV2, KDM7A, KHNYN, KIAA1671, KIF1C, KIF26A, KLHDC4, KLHL10, KLHL38, KLHL40, KLK9, KMT2D, KRABD3, KRABD5, KRT8, KRT83, KRT84, KRT85, KRTAP10-1, KRTAP20-2, KRTAP5-7, LAD1, LAMA2, LANCL2, LARS2, LAS1L, LAT2, LCE4A, LEPROT, LIG1, LIMS2, LNX2, LPCAT2, LPCAT4, LRP2, LRP5, LRRC32, LRRFIP1, LRRTM4, LRWD1, LTBP1, MAGEA1, MAGEB17, MAGEE1, MAN1C1, MAP1A, MAP1LC3B2, MAPK10, MARK3, MAST1, MED13, MED17, MEF2A, MEF2C, MFN2, MFSD6, MIP, MKLN1, MOS, MRC1, MROH5, MRPL40, MRPS11, MSLN, MSTO1, MTCL1, MTM1, MTPAP, MTRR, MUC16, MUC17, MUC5AC, MUTYH, MXI1, MYH1, MYH14, MYH15, MYO1F, MYO5C, MYOF, MYOT, MYRF, NACAD, NADSYN1, NANOG, NANOGP8, NAT1, NAV3, NCAM2, NCR3LG1, NEB, NECAB2, NEMP1, NFKB1, NID2, NKAIN2, NOD1, NOP16, NOP9, NPAT, NPFFR2, NPHS1, NPY4R, NUMA1, NUP205, NUP210, ODAD2, OPRPN, OR10G7, OR10H2, OR13F1, OR13J1, OR2AJ1, OR2AP1, OR2F2, OR4A5, OR4C46, OR51E2, OR52E5, OR52L1, OR52W1, OR5A1, OR5AU1, OR5K3, OR5L1, OR5M11, OR6T1, OSBPL1A, OTUD7A, OTUD7B, P2RY6, P3H3, PABPC1, PALS1, PAPPA2, PARK7, PARPBP, PARVB, PCCA, PCCB, PCDH11X, PCDHA6, PCDHA8, PCDHB3, PCDHB8, PCDHGB3, PCDHGC4, PCNT, PDCD10, PDE1C, PDIA5, PDZRN4, PER2, PFAS, PHF21A, PHYHD1, PI16, PIK3C2B, PIK3C3, PIK3R2, PIK3R5, PIRT, PKD1, PKD1L3, PLAU, PLCH1, PLCL1, PLD6, PLEKHA5, PLEKHA6, PLEKHH1, PLIN2, PLOD1, PLPPR4, PLS3, PLXDC1, PLXNA3, PLXNA4, PNMA3, PNMA8B, PODNL1, POLD1, POLDIP3, POLR1A, POLRMT, POTEG, POTEH, PPL, PPP1R36, PPP2R2C, PPP4R3B, PPRC1, PRCC, PRDM15, PREX2, PRKDC, PRMT2IP, PROM2, PRR21, PRSS27, PRSS3, PSD3, PSG6, PSMB11, PTGES3L, PTPRD, PZP, RAB11FIP1, RABEPK, RALBP1, RAP1GAP, RARG, RASGEF1B, RBBP9, REDIC1, REPIN1, RGL3, RGS9, RHBDF2, RHOBTB2, RHOF, RIOX1, RNASE11, RNF111, RNPC3, RP1, RPAP1, RPL10, RPL39L, RPS6KA4, RPTN, RRBP1, RSPRY1, RTL1, SALL2, SAMD3, SCN1A, SCN1B, SCN5A, SDSL, SEC14L4, SEH1L, SELPLG, SEMA3G, SEMG2, SERPINA3, SERPINB11, SERPINE2, SETD4, SFTPD, SGCA, SGK1, SGO1, SGO2, SGSH, SH2B2, SHMT1, SHPK, SIGLEC10, SIPA1L1, SLC11A1, SLC12A1, SLC12A9, SLC17A6, SLC22A24, SLC22A3, SLC34A1, SLC47A2, SLC4A11, SLC4A5, SLC6A13, SLC7A1, SLC7A4, SLC7A6, SLC9A1, SLIT2, SMC6, SMG6, SMIM14, SNTB1, SPATA31E1, SPATA31F1, SPDEF, SPEG, SPG11, SPICE1, SPTBN5, SRPK1, SSH2, ST18, STAC3, STIM1, STPG2, STX2, SVIL, SYBU, SYNE1, SYNE2, SYNGR1, SYT10, SYTL5, TBC1D31, TCERG1, TCF7, TCHH, TCP11X2, TCTN1, TENM1, TENM2, TEX14, TG, TGFBR3, THBS2, THOC1, TLE3, TMCC2, TMEM132C, TMEM232, TNK2, TNRC18, TNS4, TOGARAM1, TP53, TP53INP1, TPH1, TPP2, TRAP1, TRAPPC13, TREX2, TRIM74, TRIP11, TRPC5, TRPM6, TRPV3, TSPAN10, TSPAN11, TSPAN12, TSPEAR, TSPYL6, TTC28, TTC5, TTLL7, TTN, TTYH2, TWSG1, UBALD1, UBQLN3, UBR5, UBTD2, UBXN11, UFL1, ULK4, UNC13B, UNC93A, UPK3BL1, USH2A, USP25, USP42, UTP23, VBP1, VIPR2, VPS13A, WDR17, WDR24, WDR54, WDR73, WDR87, WDR89, WIF1, WIPF2, XKR3, XKR6, XPO1, XYLT2, YIPF2, YTHDF2, YY2, ZBTB46, ZC3H11D, ZCCHC17, ZDHHC1, ZEB2, ZFAND2B, ZFYVE28, ZHX1, ZKSCAN2, ZKSCAN8, ZNF180, ZNF225, ZNF229, ZNF285, ZNF304, ZNF44, ZNF454, ZNF470, ZNF473, ZNF479, ZNF488, ZNF492, ZNF521, ZNF530, ZNF554, ZNF572, ZNF639, ZNF681, ZNF687, ZNF70, ZNF700, ZNF714, ZNF718, ZNF724, ZNF729, ZNF829, ZNF83, ZNF99, ZNRF4, ZSWIM2, ZXDB

Column: 41467_2020_17880_MOESM7_ESM.xlsx-Cholecystitis_Mutations-Unnamed_14
Caption: mutations with a median of 1 (range 0–90) for cholecystitis and a median of 0.**5**  Supplementary Data 5
Genes (745): ABCA4, ABCA7, ABCC8, ABCD4, ABLIM1, ABO, ACADL, ACAN, ACBD6, ACSM6, ACTL9, ACTN3, ACVR1B, ADAMTS10, ADAMTS12, ADAMTSL1, ADAMTSL3, ADAT2, ADGRB1, ADGRF3, ADGRG4, ADPGK, AFAP1L1, AGAP1, AHNAK, AHNAK2, AHSG, AIM2, AKAP12, AKAP13, AKR1C1, AKR1C4, ALG10, ALPI, ALPK3, AMDHD1, AMIGO3, AMY2B, ANKRD24, ANKRD50, ANXA13, APOB, ARAP2, ARHGAP10, ARHGAP19, ARHGAP29, ARHGAP42, ARHGEF15, ARHGEF19, ASCC2, ASCL3, ASH1L, ASNS, ASPM, ATF7, ATP8B4, AXDND1, B4GALT6, BAZ2B, BIRC7, BIVM-ERCC5, BLTP3A, BPIFB2, BRAP, BRD10, BRD8, BRD9, BRF2, BTBD16, BTN2A1, BTN3A2, BZW2, C2CD3, C2CD5, C5, C6orf132, C9orf43, CACNA1H, CACNA2D1, CACNA2D3, CALHM3, CALHM6, CAPN7, CARMIL3, CASP8AP2, CASQ2, CATSPERT, CBX6, CCDC122, CCDC127, CCDC14, CCDC146, CCDC15, CCDC171, CCDC88B, CCNB1, CCP110, CD1E, CD24, CD276, CDC16, CDC25A, CDH2, CDH20, CDH23, CDH9, CDHR2, CDK5RAP2, CDKAL1, CEACAM20, CEACAM7, CECR2, CELSR3, CEMIP2, CEP104, CEP250, CEP290, CEP78, CFAP263, CFAP57, CFAP58, CFAP74, CFAP99, CHAC2, CHD1, CHD7, CHDH, CHRNA2, CHURC1-FNTB, CILP, CITED4, CKAP2, CKAP2L, CLASP2, CLN6, CLTA, CNST, CNTN6, CNTNAP3B, CNTRL, COBL, COG8, COL18A1, COL20A1, COL28A1, COL5A1, COL5A3, COL6A5, COQ8A, COX11, CPLANE1, CPNE7, CREBBP, CSAG1, CSPG5, CTAGE1, CTNND2, CTSW, CUL3, CYBRD1, CYC1, CYP3A7-CYP3A51P, DALRD3, DAO, DAPK1, DARS1, DBF4B, DCAF4L2, DCD, DCST2, DDHD1, DDX51, DENND5A, DET1, DGKB, DHCR7, DHDDS, DHX38, DIP2C, DISP1, DMBT1, DNAAF11, DNAH12, DNAH14, DNAH17, DNAH3, DNAH7, DNAH8, DNAH9, DNASE1L2, DNASE2, DPH5, DPP6, DPP8, DPYD, DSCAM, DSPP, DTX3L, DUS4L, DVL1, DYNC1H1, DYNC2H1, DYNC2I1, DYNC2I2, DZANK1, EBLN1, ECHDC1, ECI1, ECT2L, EDEM3, EFHB, EFNA2, EFNA4-EFNA3, EID2, EIF2AK1, EIF2AK2, EIF3D, ENPP7, EPHX3, EPPK1, ERBB2, ESAM, EXOC6B, EXOC8, EXOSC10, F12, FAM111B, FAM170A, FAM184A, FAM9B, FAM9C, FANCG, FARP1, FASTKD5, FAT1, FAT2, FBLN7, FBXL13, FBXL18, FBXO30, FBXO38, FBXO7, FBXW10, FCGBP, FER1L6, FGD5, FIBCD1, FILIP1L, FJX1, FKBP4, FLNA, FLNB, FLT1, FN1, FN3KRP, FPR1, FREM1, FREM2, FRY, FRYL, G3BP1, GAB3, GABRQ, GABRR1, GABRR3, GAD2, GARNL3, GATA2, GCGR, GDAP1, GEM, GFRAL, GHRH, GMPR, GNAL, GOLGB1, GPATCH1, GPBAR1, GPR146, GPR37L1, GPRIN1, GPRIN2, GPRIN3, GRIN3A, GSTA2, GTF2F1, H1-3, H4C1, HCN1, HELQ, HMCN2, HMMR, HOXB3, HOXB7, HOXC13, HPS1, HPS5, HPSE, HRNR, HS3ST3B1, HSF2BP, HSP90AA1, HSPG2, HTR2A, HTT, HYPK, ICAM5, IFIH1, IFIT5, IFNA4, IGSF10, IL33R, IMPACT, INO80B, IQCF3, ITFG1, ITGA1, ITGA10, ITGA7, ITGAE, ITIH6, IZUMO4, JAK2, JAKMIP3, JMJD1C, KCNA10, KCNJ18, KCNS2, KCNV2, KDM7A, KHNYN, KIAA1671, KIF1C, KIF26A, KLHDC4, KLHL10, KLHL38, KLHL40, KLK9, KMT2D, KRABD3, KRABD5, KRT8, KRT83, KRT84, KRT85, KRTAP10-1, KRTAP20-2, KRTAP5-7, LAD1, LAMA2, LANCL2, LARS2, LAS1L, LAT2, LCE4A, LEPROT, LIG1, LIMS2, LNX2, LPCAT2, LPCAT4, LRP2, LRP5, LRRC32, LRRFIP1, LRRTM4, LRWD1, LTBP1, MAGEA1, MAGEB17, MAGEE1, MAN1C1, MAP1A, MAP1LC3B2, MAPK10, MARK3, MAST1, MED13, MED17, MEF2A, MEF2C, MFN2, MFSD6, MIP, MKLN1, MOS, MRC1, MROH5, MRPL40, MRPS11, MSLN, MSTO1, MTCL1, MTM1, MTPAP, MTRR, MUC16, MUC17, MUC5AC, MUTYH, MXI1, MYH1, MYH14, MYH15, MYO1F, MYO5C, MYOF, MYOT, MYRF, NACAD, NADSYN1, NANOG, NANOGP8, NAT1, NAV3, NCAM2, NCR3LG1, NEB, NECAB2, NEMP1, NFKB1, NID2, NKAIN2, NOD1, NOP16, NOP9, NPAT, NPFFR2, NPHS1, NPIPB2, NPY4R, NUMA1, NUP205, NUP210, ODAD2, OPRPN, OR10G7, OR10H2, OR13F1, OR13J1, OR2AJ1, OR2AP1, OR2F2, OR4A5, OR4C46, OR51E2, OR52E5, OR52L1, OR52W1, OR5A1, OR5AU1, OR5K3, OR5L1, OR5M11, OR6T1, OSBPL1A, OTUD7A, OTUD7B, P2RY6, P3H3, PABPC1, PALS1, PAPPA2, PARK7, PARPBP, PARVB, PCCA, PCCB, PCDH11X, PCDHA6, PCDHA8, PCDHB3, PCDHB8, PCDHGB3, PCDHGC4, PCNT, PDCD10, PDE1C, PDIA5, PDZRN4, PER2, PFAS, PHF21A, PHYHD1, PI16, PIK3C2B, PIK3C3, PIK3R2, PIK3R5, PIRT, PKD1, PKD1L3, PLAU, PLCH1, PLCL1, PLD6, PLEKHA5, PLEKHA6, PLEKHH1, PLIN2, PLOD1, PLPPR4, PLS3, PLXDC1, PLXNA3, PLXNA4, PNMA3, PNMA8B, PODNL1, POLD1, POLDIP3, POLR1A, POLRMT, POTEG, POTEH, PPL, PPP1R36, PPP2R2C, PPP4R3B, PPRC1, PRCC, PRDM15, PREX2, PRKDC, PRMT2IP, PROM2, PRSS27, PRSS3, PSD3, PSG6, PSMB11, PTGES3L, PTPRD, PZP, RAB11FIP1, RABEPK, RALBP1, RAP1GAP, RARG, RASGEF1B, RBBP9, REDIC1, REPIN1, RGL3, RGS9, RHBDF2, RHOBTB2, RHOF, RIOX1, RNASE11, RNF111, RNPC3, RP1, RPAP1, RPL10, RPL39L, RPS6KA4, RPTN, RRBP1, RSPRY1, RTL1, SALL2, SAMD3, SCN1A, SCN1B, SCN5A, SDSL, SEC14L4, SEH1L, SELPLG, SEMA3G, SEMG2, SERPINB11, SERPINE2, SETD4, SFTPD, SGCA, SGK1, SGO1, SGO2, SGSH, SH2B2, SHMT1, SHPK, SIGLEC10, SIPA1L1, SLC11A1, SLC12A1, SLC12A9, SLC17A6, SLC22A24, SLC22A3, SLC34A1, SLC47A2, SLC4A11, SLC4A5, SLC6A13, SLC7A1, SLC7A4, SLC7A6, SLC9A1, SLIT2, SMC6, SMG6, SMIM14, SNTB1, SPATA31E1, SPATA31F1, SPDEF, SPEG, SPG11, SPICE1, SPTBN5, SRPK1, SSH2, ST18, STAC3, STIM1, STPG2, STX2, SVIL, SYBU, SYNE1, SYNE2, SYNGR1, SYT10, SYTL5, TBC1D31, TCERG1, TCF7, TCHH, TCP11X2, TCTN1, TENM1, TENM2, TEX14, TG, TGFBR3, THBS2, THOC1, TLE3, TMCC2, TMEM132C, TMEM232, TNK2, TNRC18, TNS4, TOGARAM1, TP53, TP53INP1, TPH1, TPP2, TRAP1, TRAPPC13, TREX2, TRIM74, TRIP11, TRPC5, TRPM6, TRPV3, TSPAN10, TSPAN11, TSPAN12, TSPEAR, TSPYL6, TTC28, TTC5, TTLL7, TTN, TTYH2, TWSG1, UBALD1, UBQLN3, UBR5, UBTD2, UBXN11, UFL1, ULK4, UNC13B, UNC93A, UPK3BL1, USH2A, USP25, USP42, UTP23, VBP1, VIPR2, VPS13A, WDR17, WDR24, WDR54, WDR73, WDR87, WDR89, WIF1, WIPF2, XKR3, XKR6, XPO1, XYLT2, YIPF2, YTHDF2, YY2, ZBTB46, ZC3H11D, ZCCHC17, ZDHHC1, ZEB2, ZFAND2B, ZFYVE28, ZHX1, ZKSCAN2, ZKSCAN8, ZNF180, ZNF225, ZNF229, ZNF285, ZNF304, ZNF44, ZNF454, ZNF470, ZNF473, ZNF479, ZNF488, ZNF492, ZNF521, ZNF530, ZNF554, ZNF572, ZNF639, ZNF681, ZNF687, ZNF70, ZNF700, ZNF714, ZNF718, ZNF724, ZNF729, ZNF829, ZNF83, ZNF99, ZNRF4, ZSWIM2, ZXDB

Column: 41467_2020_17880_MOESM9_ESM.xlsx-Germline_mutations-Unnamed_9; 41467_2020_17880_MOESM9_ESM.xlsx-Germline_mutations-Unnamed_13
Caption: Supplementary Data 7
Genes (6): BRCA1, BRCA2, MLH1, MSH2, PMS2, TP53

Column: 41467_2020_17880_MOESM11_ESM.xlsx-GBC_Hotspots_MetaAnalysis-Supplementary_Data_9_-_Hotspots_identified_through_meta-analysis
Caption: a comprehensive pan-cancer analysis30. We identified 65 meta-hotspot mutations across 22 genes (Supplementary Data **9**)  Supplementary Data 9
Genes (22): BCL2L12, BRAF, C3orf70, CDK4, CDKN2A, CTNNB1, CYP7B1, ERBB2, ERBB3, GPRIN2, KRAS, NFE2L2, NRAS, PIK3CA, PTEN, RAC1, RELCH, SMAD4, SPTA1, TGFBR2, TP53, XPO1

Column: 41467_2020_17880_MOESM12_ESM.xlsx-Splicing_Alterations_in_GBC-Unnamed_1; 41467_2020_17880_MOESM12_ESM.xlsx-Splicing_Alterations_in_GBC-Unnamed_5
Caption: (Fig. 2d), an alteration each in KEAP1 and NFE2L2 (exon 2 deletion) (Supplementary Data **10**)  Supplementary Data 10
Genes (45): ACADS, ARID2, ATM, BRD10, CBL, CHD2, CHD3, CHIT1, DDX27, DNAH7, ELF3, EZR, FLG, FRMD4B, KDM5C, KEAP1, KMT2B, MED12, MSH3, MTOR, MUC17, MYO6, NBPF1, NF1, NFE2L2, PBRM1, PCSK5, PMS2, PTEN, RANBP2, RASA1, RET, RPTOR, SHB, SOS1, SPINK5, SYT13, TACC3, TAF1, TGFBR2, TOP2A, TPTE, TSC2, TTC3, VPS13A

Column: 41467_2020_17880_MOESM8_ESM.xlsx-GBC_Cell_LIne_Mutations-Unnamed_3
Caption: Supplementary Data 6
Genes (1846): AAGAB, AARS1, AASS, ABCA12, ABCA2, ABCB5, ABCC10, ABCC8, ABCF2, ABHD16B, ABHD6, ABI3BP, ABO, ABRA, ACAN, ACCS, ACKR4, ACOD1, ACOT4, ACOX2, ACSBG1, ACSL4, ACSM1, ACTL7A, ACTL9, ACTN2, ACTN4, ADAM28, ADAM33, ADAM8, ADAMTS12, ADAMTS13, ADAMTS20, ADAMTS3, ADAMTS9, ADAMTSL1, ADAMTSL4, ADCK5, ADCY2, ADCY3, ADCY7, ADCY8, ADGB, ADGRA2, ADGRA3, ADGRB3, ADGRD1, ADGRV1, ADH5, ADPRS, ADRA2B, AEBP1, AFAP1L2, AFF2, AFF3, AGA, AGAP3, AGAP9, AGBL3, AGPAT4, AGXT, AHCTF1, AHNAK, AHNAK2, AHR, AK7, AK9, AKAP13, AKAP3, AKR1C1, ALAS2, ALK, ALMS1, ALPK1, ALPL, ALS2, ALX4, AMOTL1, AMPH, ANAPC5, ANG, ANK2, ANKDD1A, ANKFY1, ANKH, ANKMY1, ANKRD11, ANKRD13D, ANKRD26, ANKRD35, ANKRD55, ANKS6, ANO1, ANO5, ANO8, ANPEP, ANTXRL, AP3B2, AP3S1, AP4E1, AP5B1, AP5Z1, APBB3, APC, APC2, APH1B, APOA5, APOB, APOL3, APPBP2, AR, ARAP1, ARAP2, ARFGAP1, ARFGAP2, ARFGAP3, ARFGEF3, ARFIP2, ARG1, ARHGAP1, ARHGAP26, ARHGAP4, ARHGDIA, ARHGEF3, ARHGEF33, ARID1B, ARID2, ARID4A, ARMCX2, ARMCX5, ARRB1, ASAH1, ASB15, ASGR1, ASGR2, ASIC2, ASPH, ASTN1, ASXL3, ATAD2, ATAD2B, ATM, ATOSA, ATP11A, ATP2A2, ATP2B1, ATP2C1, ATP5F1B, ATP5F1C, ATP6V1C2, ATP8A2, ATP8B2, ATPSCKMT, ATXN2, ATXN2L, AUNIP, AURKA, AUTS2, AVIL, AVL9, AXDND1, AZIN1, B3GALNT2, B4GALNT4, B4GALT5, BAGE5, BAIAP2L1, BAIAP3, BARD1, BCAM, BCAR1, BCAT1, BCL10, BCL11A, BCL11B, BCL2L14, BEND4, BFSP2, BICDL1, BIN3, BIRC6, BIVM-ERCC5, BLOC1S5, BLTP2, BMP1, BMPR1B, BOP1, BORCS6, BRAF, BRAP, BRCA2, BRF1, BRPF3, BRWD3, BTN2A1, BTN2A2, C1QTNF2, C1R, C1S, C1orf174, C1orf94, C2CD2L, C2CD3, C3, C4BPB, C7, C8B, C8orf34, C9, CAB39L, CABIN1, CACNA1A, CACNA1D, CACNA1E, CACNA1I, CACNA2D2, CADM4, CAGE1, CALD1, CAMP, CAND1, CAND2, CARD6, CARD8, CARNS1, CASQ1, CASR, CAST, CASZ1, CBX6, CC2D2A, CCAR1, CCDC126, CCDC141, CCDC149, CCDC157, CCDC159, CCDC171, CCDC175, CCDC28B, CCDC60, CCDC71, CCDC81, CCM2L, CCNE1, CCNH, CCNI, CCP110, CD109, CD226, CD24, CD2AP, CD36, CD68, CDCA7, CDH1, CDH18, CDH19, CDH26, CDH8, CDH9, CDHR2, CDK12, CDK14, CDK5RAP2, CDKL2, CDKN2A, CDO1, CEACAM5, CEACAM7, CECR2, CELA1, CELA2B, CELSR1, CELSR3, CEMIP, CEMIP2, CENPE, CENPF, CENPO, CEP152, CEP164, CEP250, CEP350, CEP68, CER1, CERK, CERKL, CERS3, CFAP100, CFAP141, CFAP46, CFAP47, CFAP70, CFH, CGNL1, CH25H, CHD4, CHD7, CHEK1, CHMP1B, CHRNA1, CHRNB1, CHRNG, CHST12, CHST8, CHSY3, CHTF18, CIAO2A, CIAPIN1, CKB, CKMT2, CLCN6, CLDN10, CLDN2, CLEC6A, CLEC9A, CLSPN, CLSTN1, CNDP1, CNGA1, CNGB3, CNKSR3, CNNM3, CNOT4, CNTN1, CNTN3, CNTN4, CNTNAP1, CNTNAP2, CNTNAP4, COA4, COG1, COG5, COL24A1, COL27A1, COL28A1, COL4A3, COL4A4, COL4A5, COL6A1, COL6A2, COL6A6, COL7A1, COL9A3, COLEC12, COMP, COMTD1, COPA, COPS3, COQ10B, COQ6, COX10, CP, CPD, CPEB4, CPN1, CPNE3, CPNE4, CRACR2A, CRAT, CRB1, CREB5, CREBRF, CREBZF, CRHR2, CRKL, CRLF2, CRMP1, CRYBG2, CSAG1, CSDE1, CSHL1, CSMD1, CSMD3, CSNK1A1L, CST7, CTAGE1, CTBP2, CTNNBL1, CTNND1, CTSW, CUBN, CUL1, CXorf38, CYB561A3, CYFIP2, CYP11B2, CYP2B6, CYP3A7-CYP3A51P, CYP4F12, CYYR1, DACH1, DAPK1, DBH, DCAF11, DCAF12L2, DCAF5, DCAF8, DCBLD1, DCDC1, DCHS2, DCLK2, DCP1A, DCTN1, DDB1, DDHD1, DDHD2, DDX41, DDX49, DDX55, DEFB123, DELE1, DENND3, DENND4C, DENND5B, DEPDC5, DES, DEUP1, DFFB, DGAT2L6, DGKE, DGKH, DHRS13, DHRSX, DHX35, DHX37, DIAPH2, DICER1, DLC1, DLEC1, DLG2, DLGAP1, DLST, DMAC2, DMBT1, DMBX1, DMGDH, DMRTC2, DNAH11, DNAH14, DNAH17, DNAH3, DNAH5, DNAH6, DNAH7, DNAH8, DNAH9, DNAI7, DNASE1L1, DNHD1, DOCK2, DOCK3, DOCK5, DOP1A, DOP1B, DPF1, DPP10, DPP6, DPPA4, DPT, DPY19L3, DRC10, DRC7, DROSHA, DSG4, DST, DTNA, DTX3L, DTYMK, DUSP12, DYNC1I1, DYNC2I1, DYNLL1, DYTN, EBF2, EBF3, EBF4, ECE2, ECM2, EDNRB, EDRF1, EEFSEC, EFCAB6, EGFR, EGR1, EHBP1L1, EHD2, EIF2A, EIF2AK3, EIF3C, EIF4E2, EIF4G2, EIF5AL1, EIF6, ELAPOR2, ELOF1, ELOVL7, EMILIN3, EMP1, ENKUR, ENO1, ENPP5, ENPP6, EPHA8, EPHB1, EPHB3, EPHX1, EPOR, EPS8, ERBB3, ERBB4, ERBIN, ERCC6, ERICH3, ERICH4, ERLIN2, ERP29, ESYT2, ETV1, EWSR1, EXO1, EXOC3L1, EXOG, EXOSC4, EXPH5, EYA1, EYA3, EYS, EZH1, F10, F5, FAF1, FAHD2B, FAM135B, FAM149A, FAM149B1, FAM170A, FAM184A, FAM193A, FAM194C, FAM222B, FAM228B, FAM47A, FANK1, FAS, FASTKD1, FAT1, FAT3, FAT4, FBXO21, FBXO3, FBXO4, FBXO42, FCGBP, FCRL6, FERMT1, FEZ1, FEZ2, FGA, FGD3, FGD4, FGF23, FGF6, FGFR2, FIG4, FLG, FLG2, FLNC, FLT1, FNBP1, FNDC3A, FNDC7, FOCAD, FOXD2, FOXR1, FOXR2, FRAS1, FREM3, FRK, FRMD4B, FRMPD3, FRY, FSD1, FSD2, FSHR, FSIP1, FSIP2, FSTL5, FTMT, FUT3, FXYD3, FZD4, FZR1, G0S2, G2E3, G3BP2, GAB4, GABRA4, GABRA5, GABRG3, GABRQ, GABRR1, GADL1, GAGE1, GAGE2E, GAL, GALNT3, GAPDH, GARNL3, GART, GAS6, GATA2, GATD1, GBA2, GBGT1, GBX2, GC, GCFC2, GCN1, GCNA, GCSH, GDF6, GDPD4, GEMIN8, GFRAL, GGCX, GGT6, GHDC, GHRHR, GIGYF2, GIMAP8, GJC3, GLB1L3, GLIS3, GLS2, GNAQ, GNAZ, GNG11, GNGT2, GNPTAB, GOLGA4, GON4L, GPAT4, GPATCH1, GPBAR1, GPC5, GPR132, GPR149, GPR158, GPR161, GPR35, GPR39, GPRASP2, GPRIN1, GPRIN3, GPX4, GREB1, GRHL1, GRM1, GRM3, GRM8, GSAP, GSC, GSDME, GSTK1, GTF3C6, GTPBP10, GUSB, GYS2, GZMA, H2AC13, H3C11, H3C12, H4C16, HACD3, HACL1, HAUS2, HBP1, HCN4, HDAC2, HDAC6, HDAC9, HDC, HDLBP, HECTD1, HECTD4, HELZ, HEPN1, HERC1, HERPUD1, HES1, HGH1, HIGD2A, HIP1, HIVEP1, HIVEP2, HIVEP3, HMCN1, HMGB2, HMGXB4, HMOX1, HNRNPDL, HNRNPH1, HOXD8, HPN, HPR, HPS4, HR, HRNR, HSD11B2, HSD17B12, HSF2BP, HSF4, HSPA8, HSPA9, HSPG2, HTR1E, HYDIN, HYOU1, ICE1, IDI2, IDO1, IFI44, IFNA7, IGF2R, IGFL3, IGSF10, IGSF6, IKZF5, IL16, IL17RA, IL17RB, IL17RC, IL17RD, IL18RAP, IL1RAPL2, IL2RB, IL4R, ILKAP, IMPG2, INTS1, IRF2BP1, IRF6, IRS4, IRX1, ISM1, ITFG1, ITGA6, ITGA8, ITGAE, ITGAL, ITGBL1, ITIH4, ITLN2, ITPRID1, ITPRIP, ITSN2, JADE3, JKAMP, JMJD1C, KALRN, KANK1, KANK4, KAT6B, KATNB1, KATNBL1, KBTBD2, KCNA4, KCNA7, KCNF1, KCNH2, KCNH5, KCNH8, KCNJ12, KCNJ16, KCNJ2, KCNQ3, KCNU1, KCNV2, KCTD3, KCTD5, KDELR3, KDM1A, KDM4A, KDM4B, KEAP1, KIAA0232, KIAA0753, KIAA1210, KIAA1549, KIAA1549L, KIAA1614, KIF12, KIF15, KIF23, KIF27, KIF2B, KIF7, KIFAP3, KIFBP, KLC3, KLF8, KLHL14, KLHL34, KLHL7, KLK10, KLK2, KMT2B, KMT2C, KMT2D, KPNA1, KPNA2, KRAS, KRT15, KRT4, KRT79, KRTAP10-7, KRTAP26-1, KSR1, LAD1, LAMA1, LAMB2, LAMB3, LAMB4, LAMC1, LAMC3, LAMP2, LARP1B, LARP7, LAS1L, LCA5, LCE4A, LCE6A, LCN6, LDB2, LDHAL6B, LEF1, LGALS1, LIPK, LIPM, LMO7, LMX1A, LNP1, LOXHD1, LPA, LPIN1, LPIN2, LRAT, LRBA, LRP1, LRP10, LRP3, LRP4, LRRC2, LRRC63, LRRK1, LRRTM2, LRTM3, LTBP1, LTBP4, LUM, LVRN, LYAR, LZTFL1, MAB21L2, MACO1, MADCAM1, MAFB, MAGEA3, MAGEA6, MAGEC1, MAGEE1, MAGEL2, MALRD1, MAML3, MAN1A1, MAN1B1, MAN2A1, MAN2A2, MAN2B1, MAP10, MAP1A, MAP3K12, MAP3K3, MAP7D3, MAPK11, MAPK7, MARCO, MARK2, MAST4, MCAT, MCF2, MCHR2, MCM2, MCM6, MCOLN3, MCPH1, MDN1, ME1, MED1, MED12, MED12L, MED15, MED20, MED29, MEIOB, MEIOC, MEOX1, MERTK, METTL1, METTL15, METTL18, METTL21A, MFSD2B, MGAM, MGLL, MICAL2, MINDY4, MIPOL1, MITD1, MKI67, MKNK1, MKRN2, MKRN3, MLLT3, MMP20, MMP21, MOCOS, MON2, MOSPD1, MOV10, MPHOSPH8, MPP4, MRC1, MRM3, MROH1, MROH2A, MROH2B, MROH5, MROH8, MRPL47, MRPL57, MRPS30, MRTFA, MSLN, MSRA, MSTN, MTSS1, MTURN, MTUS1, MTUS2, MUC12, MUC16, MUC17, MUC19, MUC3A, MUC5AC, MUC5B, MUC7, MUS81, MX2, MXRA5, MYBBP1A, MYBL1, MYBPC1, MYBPC3, MYC, MYCBP2, MYH14, MYH2, MYH3, MYH4, MYH7, MYH7B, MYH9, MYLIP, MYO10, MYO16, MYO18A, MYO18B, MYO1B, MYO1C, MYO1F, MYO5C, MYO9A, MYO9B, MYSM1, NAA50, NACA, NADK2, NADSYN1, NAGLU, NALCN, NALF2, NARF, NAT1, NAV1, NAXD, NBEAL1, NBN, NBPF1, NBPF12, NBPF14, NBPF19, NBPF20, NBPF26, NBPF9, NBR1, NCAPD2, NCAPG2, NCF1, NCKAP5L, NCLN, NCOA7, NCOR1, NCOR2, NDUFA9, NDUFAF1, NDUFB4, NEB, NEBL, NECAB2, NECAP1, NEDD8-MDP1, NEK5, NEK6, NELL1, NES, NEUROG2, NEXMIF, NFATC3, NIPAL3, NIPBL, NIT2, NKAPD1, NKX2-8, NLGN4X, NLRP11, NLRP14, NLRP4, NLRX1, NME5, NMI, NMU, NMUR1, NOL10, NOL8, NOP16, NOXO1, NPAS3, NPAS4, NPAT, NPC1, NPEPPS, NPLOC4, NPM2, NPRL3, NPSR1, NPTX2, NPTXR, NPY4R, NR1H2, NRDC, NRK, NRN1L, NRXN3, NSD3, NSRP1, NSUN7, NTMT1, NTN4, NTRK2, NUBP2, NUDCD1, NUDT14, NUP188, NUP214, NUP58, NUTM2F, NXPE4, NYAP2, OAS1, OAS2, OAZ3, OBSCN, OCM2, ODAD2, OGA, OR10A7, OR13C8, OR13G1, OR13H1, OR14A2, OR1D2, OR1E1, OR1K1, OR1N2, OR2AT4, OR2F1, OR2G2, OR2L3, OR2L8, OR4A16, OR4A5, OR4C11, OR4C16, OR4E2, OR4P4, OR4Q3, OR51I2, OR51T1, OR52L1, OR52W1, OR5M10, OR5M3, OR6M1, OR7C1, OR9I1, ORC2, ORC4, OSBPL6, OSTN, OTOG, OTOGL, OTOL1, OTOR, OXT, P2RY14, P3H3, P3H4, PABPC1L, PADI6, PAK1IP1, PAK2, PAPOLB, PARD3B, PARP1, PARP15, PARP6, PARVB, PASD1, PATE2, PAX1, PAX2, PBK, PBRM1, PBX1, PC, PCDH9, PCDHA12, PCDHA5, PCDHA9, PCDHB2, PCDHB4, PCDHB8, PCDHGA10, PCDHGA3, PCDHGA5, PCDHGA6, PCDHGA8, PCDHGB1, PCDHGB7, PCF11, PCLO, PCNT, PCTP, PDE2A, PDE4DIP, PDE6B, PDE7A, PDHA2, PDIA6, PDILT, PDZD11, PDZD4, PEAR1, PECR, PEG10, PEG3, PER3, PEX11B, PEX14, PFKFB3, PFKM, PFN2, PGAP1, PGBD5, PGC, PGGHG, PGM5, PGS1, PHACTR3, PHF14, PHF20L1, PHF3, PHKA1, PHKG1, PI15, PIAS4, PIK3CA, PIK3R1, PIK3R4, PIK3R5, PINX1, PKD1L1, PKD1L2, PKD1L3, PKDREJ, PKHD1L1, PLA2G4E, PLAU, PLCB1, PLCB2, PLCD1, PLCE1, PLCH1, PLCL1, PLD2, PLD5, PLEC, PLEKHA4, PLEKHG3, PLEKHG4B, PLEKHH3, PLEKHO2, PLG, PLK3, PLXDC2, PLXNA1, PLXNB2, PMFBP1, PMPCB, PMS2, PNPLA1, PNPLA7, PNRC2, POLA1, POLB, POLG2, POLQ, POLR1A, POM121C, PON1, POT1, POTEJ, PPFIA2, PPFIBP1, PPIAL4C, PPP1R12C, PPP1R15A, PPP1R36, PPP1R3A, PPP1R3B, PPP2R1B, PPP2R5A, PPP2R5D, PPP3CC, PPP4R1, PPP4R3B, PRAMEF1, PRAMEF11, PRAMEF14, PRAMEF15, PRAMEF19, PRAMEF20, PRAMEF6, PRAMEF9, PRDM15, PRDM7, PREB, PREX1, PRICKLE1, PRIM2, PRIMPOL, PRKAR1A, PRKDC, PRKX, PRMT3, PROM2, PRPF6, PRPSAP1, PRR12, PRRC2C, PRSS2, PRSS3, PSD4, PSG7, PSMC1, PSMD6, PTAFR, PTCH1, PTGES3L-AARSD1, PTGFR, PTGR1, PTHLH, PTPN21, PTPN23, PTPN6, PTPRN, PTPRO, PTPRT, PTPRZ1, PUM2, PUS3, PVR, PYROXD2, PZP, QPCTL, QRICH1, R3HDM2, RAB19, RAB3GAP1, RAB40B, RABGAP1, RAD54B, RAI14, RALGAPB, RAMP3, RANBP1, RANBP17, RANBP6, RAP1GAP, RAPGEF2, RASA3, RASSF5, RB1, RB1CC1, RBAK, RBBP8, RBL2, RBM24, RBM28, RBMS1, RBMXL3, RCOR1, RDH16, RECQL4, RECQL5, RELCH, RELN, REPS1, RERGL, RFC3, RFX1, RHOBTB1, RHOD, RHOQ, RIMS2, RINL, RIOX2, RIT2, RLIM, RMDN3, RND2, RNF17, RNF183, RNF20, RNF207, RNF213, RNF216, RNF220, RNF34, RNF8, RNFT2, ROBO1, ROR1, RP1L1, RPGR, RPL10, RPL13A, RPL19, RPL3L, RPN1, RPP14, RPRD2, RPTN, RPUSD2, RRAGC, RRBP1, RRP36, RSF1, RSU1, RTEL1, RTL3, RTTN, RYR1, RYR2, RYR3, SACK1B, SAE1, SAGE1, SALL1, SALL2, SALL4, SAMD15, SAMD3, SAMD9, SAMHD1, SANBR, SARDH, SART1, SATB1, SATB2, SAXO2, SCAF8, SCAP, SCAPER, SCARB2, SCGB1C1, SCN11A, SCN2A, SCUBE2, SCYL1, SDC2, SDK2, SEC22B, SEC23B, SEC61G, SEC62, SECISBP2, SECISBP2L, SEL1L3, SELENOI, SEMA3A, SEMA3C, SEMA3F, SENP5, SERBP1, SERINC5, SETD5, SETX, SFRP2, SFSWAP, SFXN1, SGO2, SH3GL2, SH3PXD2A, SHC3, SHPK, SHROOM1, SIAH2, SIGLEC1, SIGLEC12, SIK2, SIMC1, SIPA1L1, SIRAL2, SIRPB1, SIRPG, SLC10A2, SLC12A1, SLC12A6, SLC12A9, SLC13A2, SLC16A2, SLC1A2, SLC22A12, SLC22A8, SLC24A5, SLC25A38, SLC25A45, SLC26A3, SLC26A7, SLC27A5, SLC28A2, SLC2A13, SLC35B1, SLC35E4, SLC35F4, SLC37A2, SLC38A1, SLC38A7, SLC39A10, SLC4A1, SLC4A1AP, SLC4A4, SLC5A10, SLC5A9, SLC61A1, SLC67A2, SLC71A2, SLC7A1, SLC7A2, SLC9C1, SLC9D1, SLCO1B3, SLFN12L, SLFN13, SLITRK2, SLMAP, SLX4, SMAD4, SMC1B, SMC2, SMPD1, SMPD3, SMPDL3A, SMUG1, SMYD2, SNAP47, SNAPC4, SNCAIP, SNRK, SNRNP40, SNTG1, SNX1, SOAT2, SON, SORBS2, SORBS3, SORL1, SOS1, SOX14, SOX5, SPAG5, SPAG6, SPANXB1, SPATA2, SPATA31A1, SPATA31A6, SPATA31D3, SPATA31E1, SPATA31H1, SPATA46, SPATS1, SPATS2, SPDYC, SPDYE4, SPDYE5, SPG11, SPHKAP, SPIDR, SPIRE2, SPMIP10, SPMIP4, SPOPL, SPPL3, SPTA1, SPTAN1, SPTB, SPTBN5, SPTY2D1, SRARP, SRD5A3, SREK1, SRGAP2B, SRP54, SRRM2, ST14, ST3GAL3, ST6GAL1, ST7, ST8SIA3, STAB1, STARD7, STARD8, STARD9, STAT3, STEAP1B, STING1, STIP1, STK11, STKLD1, STRN4, STX11, SUCO, SUGP2, SULF2, SUPT20H, SUSD1, SV2B, SVEP1, SVIL, SYDE2, SYK, SYNE1, SYNGR3, SYNPO, SYTL4, TACC2, TAF2, TAF3, TAF7, TAFA3, TAS1R1, TAS2R3, TBC1D1, TBC1D16, TBC1D17, TBC1D2, TBC1D4, TBCC, TBX18, TCAP, TCF4, TCHH, TCTN3, TDRD10, TDRD5, TDRD6, TEAD3, TEKT5, TENM1, TENM2, TENM3, TENM4, TENT5D, TET2, TEX14, TEX26, TFCP2L1, TGFBR3, TGM4, TGM7, THADA, THNSL1, THSD7A, THSD7B, THUMPD2, TICRR, TJP2, TLR8, TLX1, TM9SF2, TM9SF4, TMA16, TMEM106A, TMEM131, TMEM184C, TMEM196, TMEM201, TMEM212, TMEM236, TMEM247, TMEM43, TMEM87A, TMIGD1, TMPRSS9, TMTC1, TNFRSF1B, TNFRSF8, TNPO2, TNRC6B, TNRC6C, TONSL, TOP1, TOP2A, TOP3B, TOX4, TP53, TPCN1, TPH1, TRAF7, TRAFD1, TRANK1, TRAPPC12, TRARG1, TRDMT1, TRDN, TRIB3, TRIL, TRIM52, TRIM56, TRIM64C, TRIM68, TRIM71, TRIML1, TRIOBP, TRIP4, TRMT10A, TRPA1, TRPC3, TRPC4, TRPC7, TRPM5, TRUB2, TSC1, TSGA10, TSHZ2, TSLIG3A, TSNAXIP1, TTBK2, TTC23L, TTC4, TTC8, TTC9B, TTI2, TTN, TUB, TUBA4B, TUBAL3, TYR, TYW5, UBAP2, UBE2D4, UBE2Q1, UBL4B, UBN1, UBQLN2, UBQLN3, UBTF, UCKL1, UCP2, UGGT1, UGT2B11, UHRF2, UMODL1, UNC45B, UNC5D, UPRT, UQCC3, URI1, USH2A, USP32, USP34, USP35, USP40, USP51, USP53, USP54, USP8, USP9X, UTP14C, UTRN, VEZF1, VIM, VIT, VN1R4, VPS11, VPS13A, VPS13B, VPS13D, VPS18, VPS37A, VPS39, VSIR, VWA8, WBP4, WDFY2, WDFY4, WDR43, WDR59, WDR64, WDR90, WNK1, WNK3, WNK4, WNT1, WNT2B, WTAP, WWC2, WWC3, WWP2, XIRP2, XKR8, XRN2, YEATS2, YIPF7, YJU2B, YY1, ZAN, ZBED8, ZBTB14, ZBTB8B, ZC3H10, ZC3H11D, ZC3H12B, ZC3H12C, ZC3H12D, ZC3HAV1, ZCCHC12, ZDHHC12, ZDHHC15, ZEB1, ZFC3H1, ZFHX3, ZFHX4, ZFYVE16, ZGRF1, ZIK1, ZKSCAN8, ZMYND19, ZNF107, ZNF14, ZNF177, ZNF208, ZNF229, ZNF234, ZNF254, ZNF257, ZNF260, ZNF281, ZNF284, ZNF285, ZNF3, ZNF30, ZNF331, ZNF343, ZNF385D, ZNF398, ZNF438, ZNF440, ZNF468, ZNF470, ZNF471, ZNF485, ZNF492, ZNF527, ZNF534, ZNF541, ZNF555, ZNF567, ZNF573, ZNF595, ZNF600, ZNF622, ZNF630, ZNF638, ZNF658, ZNF677, ZNF678, ZNF71, ZNF710, ZNF714, ZNF716, ZNF717, ZNF718, ZNF732, ZNF750, ZNF763, ZNF765, ZNF782, ZNF790, ZNF791, ZNF823, ZNF827, ZNF83, ZNF878, ZNF99, ZP4, ZSCAN2, ZSCAN20, ZSCAN4, ZSCAN5A, ZSWIM5
